Paper: PMC4871581
Source: Rummagene, which extracts columns of genes from supplementary tables. Genes are given as human symbols even where the study used another organism, and not in the table's order.

Column: pntd.0004701.s004.xlsx-Month_0_of_Anti-TB_treatment-Unnamed_0; pntd.0004701.s005.xlsx-Month_6_of_Anti-TB_treatment-Unnamed_0
Caption: (p = 0.02) whole blood samples in Maf- compared to Mtb-infected patients (Fig 4, **S3 Table**)  Estimated Difference (ED) and Estimated Incremental Difference (EID) in genes expression between Mtb and Maf-infected patients by stimulants, adjusted for age, gender and ethnicity before anti-TB treatment.Show the Estimated Difference (ED) of genes expression in blood incubated with Medium only and the Estimated Incremental Difference (EID) of genes expression above the baseline induced by the respective stimulants between Mtb and Maf-infected patients before treatment. The statistical analyses were done using a random intercept model based on restricted maximum likelihood (REML) and adjusted for age, gender and ethnicity as well as applying Sidak multiple comparison correction. Statistical significant ED and EID are highlighted in bold.(XLSX)  Click here for additional data file
Genes (53): BPI, CD3E, TLR2, CCL22, TLR7, MRC2, TGFB1, NLRP1, IL9, ZNF331, LAG3, IL7R, IL17A, NLRP4, IL10, NLRP2, IL5, TBX21, CCL2, GZMB, TLR4, CLEC7A, TAGAP, TLR8, CXCL13, NOD2, IL13, IL12B, TLR9, CXCL10, GNLY, TLR6, IL22RA1, CCL4, IFNG, IL6, NLRC4, AIRE, IL2, IL12A, TLR3, PRF1, CD209, CCL5, MRC1, TNFRSF18, IL23A, AREG, TNF, CCR7, IL1B, CD4, GZMA

Column: pntd.0004701.s003.docx-0-P_1
Caption: (p = 0.027) were significantly higher in Mtb- compared to Maf-infected patients (Fig 2; **S2 Table**)  Estimated Difference (ED) and Estimated Incremental Difference (EID) of cytokines production between Mtb and Maf-infected patients by stimulants, adjusted for age, gender and ethnicity at 6 months of anti-TB treatment.Show the Estimated Difference (ED) of cytokines production in blood incubated with Medium only and the Estimated Incremental Difference (EID) of cytokines production above the baseline induced by the respective stimulants between Mtb and Maf-infected patients at 6 months of treatment. The statistical analyses were done using a random intercept model based on restricted maximum likelihood (REML) and adjusted for age, gender and ethnicity as well as applying Sidak multiple comparison correction. Statistical significant ED and EID are highlighted in bold.(DOCX)  Click here for additional data file
Genes (14): VEGFA, IL6, IL13, IL15, IL17A, IL7, IL9, IL10, CCL5, IL4, IL2, CCL2, IL5, CXCL10
